Source: Rummagene, which extracts columns of genes from supplementary tables. Genes are given as human symbols even where the study used another organism, and not in the table's order.

Genes (17): ADGRG1, B3GAT1, CD14, CD19, CD226, CD38, CD4, CD69, CXCR3, CXCR6, KLRB1, KLRC1, KLRC2, KLRK1, NCAM1, NCR3, TIGIT
Column: hep-80-202.nxml-TABLE_2-Specificity

Genes (5): CD14, CD19, CD38, CD4, NCAM1
Column: hep-80-202.nxml-TABLE_4-Specificity

Paper: PMC11191062
